Paper: PMC11768460
Gene lists read by software from the paper's tables and supplementary files (Rummagene). Names were converted to human gene symbols, whatever the organism studied; row order is not kept.

Column: pharmaceutics-17-00026.nxml-Table_1-Name; pharmaceutics-17-00026.nxml-Table_2-Unnamed_0; pharmaceutics-17-00026.nxml-Table_3-Assay
Genes (10): F3, F7, F11, F8, ATP5PF, F2, F5, F12, F10, F9
